Paper: PMC12217812
Source: Rummagene, which extracts columns of genes from supplementary tables. Genes are given as human symbols even where the study used another organism, and not in the table's order.

Column: 12913_2025_12926_MOESM1_ESM.docx-0-Searches
Genes (13): RPS25, RPS5, RPS24, RPS21, RPS18, RPS13, RPS20, RPS16, PSMD1, RPS19, RPS15, RPS17, RPS23
